Paper: PMC7612947
Source: Rummagene, which extracts columns of genes from supplementary tables. Genes are given as human symbols even where the study used another organism, and not in the table's order.

Column: EMS146248-supplement-Supplementary_material.docx-0-Immune-Regulatory_Protein; EMS146248-supplement-Supplementary_material.docx-2-Immune-Regulatory_Protein; EMS146248-supplement-Supplementary_material.docx-5-Outcome_Exposure; EMS146248-supplement-Supplementary_material.docx-6-Exposure; EMS146248-supplement-Supplementary_material.docx-7-Exposure
Caption: For each trait, we used two sets of instruments (**Supplementary Tables 1**)
Genes (11): CCL2 BDNF IL17A IL4 IL5 IL7 IL18 CRP IL10 IL13 IL9

Column: EMS146248-supplement-Supplementary_material.docx-10-Outcome; EMS146248-supplement-Supplementary_material.docx-11-Outcome; EMS146248-supplement-Supplementary_material.docx-12-Outcome
Caption: For each trait, we used two sets of instruments (**Supplementary Tables 1**)
Genes (10): CCL2 IL17A IL9 IL4 IL18 IL13 IL5 CRP IL10 IL7

Column: EMS146248-supplement-Supplementary_material.docx-17-Exposure
Caption: For each trait, we used two sets of instruments (**Supplementary Tables 1**)
Genes (12): IL17A IL6 CCL2 IL7 IL10 IL4 IL18 IL5 BDNF IL9 CRP IL13
